Source: Rummagene, which extracts columns of genes from supplementary tables. Genes are given as human symbols even where the study used another organism, and not in the table's order.

Genes (2034): A2ML1, A3GALT2, A4GNT, AADAT, ABAT, ABCA7, ABCA9, ABCG1, ABHD2, ABHD3, ABHD5, ABL1, ABL2, ABLIM1, ABRA, ACADL, ACAT1, ACE, ACE2, ACER2, ACOD1, ACOT7, ACP3, ACP5, ACSL1, ACSL3, ACSL4, ACTA2, ACTN2, ADAD2, ADAM21, ADAMTSL2, ADARB1, ADCY5, ADCY6, ADCY8, ADCYAP1R1, ADD1, ADD2, ADGRE2, ADGRF5, ADGRG1, ADH7, ADIPOQ, ADIPOR1, ADM, ADORA1, ADORA2A, ADORA2B, ADRA1B, ADRA2A, ADRA2C, ADRB1, AFG3L2, AFP, AGAP2, AGO1, AGO2, AGPAT2, AGPAT5, AGT, AGTPBP1, AGTR1, AGTR2, AGXT2, AHI1, AHR, AICDA, AIM2, AK3, AK4, AK8, AKAP6, AKAP8, AKAP8L, AKIRIN1, AKR1B1, AKR1C3, AKT1, AKT2, ALAD, ALDH1A2, ALDH1A3, ALDH3A1, ALDH3A2, ALG3, ALKBH8, ALOX12, ALOX5, ALS2, AMACR, AMBN, AMELX, ANAPC10, ANAPC11, ANAPC2, ANG, ANGPT1, ANGPTL3, ANK2, ANK3, ANKRD13C, ANKRD9, ANO5, ANO6, ANO9, ANXA1, ANXA2, ANXA3, ANXA5, ANXA6, AP2A1, AP2M1, AP2S1, AP3S1, APBA1, APC, APCS, APLF, APOA1, APOB, APOBEC3G, APOC2, APOE, APOH, APP, AQP2, AQP5, AQP9, ARC, AREG, ARF1, ARF3, ARFGAP3, ARFGEF1, ARG2, ARHGAP4, ARID2, ARID5B, ARIH2, ARL2, ARL6IP1, ARL6IP5, ARNT, ARPC1A, ARRB1, ART4, ASCL1, ASF1A, ASXL1, ATAD2, ATAD2B, ATAD5, ATF6, ATG14, ATG7, ATL2, ATM, ATP13A2, ATP1A1, ATP1A2, ATP1B1, ATP2A2, ATP2B1, ATP2B4, ATP5F1B, ATP5F1E, ATP5MC1, ATP5PD, ATP6AP2, ATP6V0D2, ATP6V1D, ATP6V1G1, ATP7A, ATP8A1, ATP8B1, AUP1, AURKA, AURKB, AUTS2, AVIL, AVP, AVPR1A, AXL, AZI2, AZU1, B4GALNT2, B4GALT7, B9D1, BAAT, BACE1, BAK1, BAMBI, BASP1, BBC3, BBS12, BCAS3, BCL10, BCL2, BCL2L12, BCL6, BCO2, BDNF, BFAR, BHLHA15, BID, BIN3, BIRC2, BLM, BLOC1S3, BMP2, BMP4, BMP5, BMP6, BMP7, BMPR1A, BMPR1B, BMPR2, BNIP3, BRAF, BRD7, BRK1, BTBD9, BTG2, BTLA, BTN2A2, BUB1B, C1QA, C1QTNF1, C2CD3, C2CD4A, C2CD5, C3, C3AR1, C4BPB, C9, CA9, CABIN1, CACNA1D, CACNA1H, CACNG8, CAD, CALCA, CALM1, CALM3, CAMK2A, CAMK2B, CAMK2D, CAMP, CAMSAP2, CAMTA1, CAPN10, CAPZA1, CAPZB, CARM1, CARMIL1, CARMIL2, CARTPT, CASP8, CASQ2, CAV1, CAV3, CBFB, CBLN1, CC2D2A, CCBE1, CCDC78, CCK, CCL16, CCL19, CCL2, CCL21, CCL3, CCL3L1, CCL4, CCL5, CCL8, CCR4, CCR6, CCSAP, CCT2, CCT4, CCT5, CCT8, CD180, CD209, CD27, CD274, CD2BP2, CD300A, CD300LF, CD36, CD4, CD53, CD74, CD81, CD96, CDAN1, CDC23, CDC26, CDC42, CDC42EP1, CDC42EP2, CDC50B, CDC6, CDC73, CDCA5, CDH17, CDH24, CDK1, CDK2AP2, CDK5, CDK9, CDKN1A, CDKN2A, CDKN2C, CDKN2D, CDS1, CEACAM1, CEACAM5, CEBPA, CEBPB, CEBPD, CEBPE, CEL, CEMIP, CENPC, CENPM, CENPO, CENPX, CEP164, CEP192, CEP72, CER1, CETN1, CETN2, CFAP54, CFL1, CFL2, CFLAR, CHAC2, CHEK1, CHML, CHMP4B, CHMP4C, CHMP5, CHP1, CHRM1, CHRM2, CHRM4, CHRNA2, CHRNA4, CHRNB2, CHRND, CHST11, CHST15, CHST3, CHST4, CHUK, CIART, CIB1, CISD2, CISH, CITED1, CITED2, CKB, CKM, CLASP1, CLASP2, CLCF1, CLCN2, CLCN3, CLDN3, CLEC16A, CLEC4A, CLIC1, CLK2, CLPX, CLRN1, CMTM7, CNGB1, CNMD, CNOT1, CNOT10, CNP, CNPY4, CNR1, CNST, CNTN1, CNTNAP2, COL17A1, COL19A1, COL1A1, COL1A2, COL2A1, COL5A1, COL5A2, COL6A3, COL7A1, COMT, COPB2, CORO1A, COX15, COX20, COX5B, CPB2, CPEB4, CPLANE1, CPT1A, CR1, CR2, CRAT, CREB1, CREBBP, CREBL2, CREM, CRH, CRHR1, CRIP1, CRISP3, CRK, CROCC, CRX, CRYAB, CRYBA4, CRYGA, CRYM, CSF1, CSF1R, CSF3, CSGALNACT1, CSH1, CSK, CSNK1A1, CSNK1D, CSNK1E, CSNK1G3, CSNK2A2, CSNK2B, CTBP2, CTCF, CTH, CTLA4, CTNNA1, CTNNB1, CTNNBIP1, CTNND2, CTNS, CTPS1, CTSH, CTSK, CTSZ, CTTN, CUL3, CUL4B, CUX1, CX3CL1, CX3CR1, CXCL10, CXCL13, CXCL2, CXCL8, CXCL9, CXCR2, CYBA, CYBB, CYBC1, CYFIP1, CYLD, CYP11A1, CYP1B1, CYP27C1, CYP2A6, CYP2F1, CYP3A4, CYSLTR1, DAB1, DAB2, DAB2IP, DAG1, DAO, DAP, DAPK1, DAXX, DAZ1, DAZ3, DBF4, DCANP1, DCTN2, DCXR, DDB2, DDHD1, DDIT3, DDR1, DDR2, DDX1, DDX11, DDX17, DDX52, DEFA5, DEFB127, DEGS1, DERA, DERL2, DGAT2, DGKB, DHFR, DHRS4, DHRS7C, DHX36, DHX9, DKK1, DKKL1, DLAT, DLC1, DLD, DLG1, DLG2, DLG4, DLK1, DLL1, DLL3, DLX1, DLX2, DMC1, DMD, DMRTA1, DNAH11, DNAJA3, DNAJB11, DNAJB13, DNAJB6, DNAJB9, DNAJC11, DNAJC19, DNM2, DNM3, DNMBP, DOCK11, DOCK8, DOK1, DPEP1, DPEP3, DPPA4, DR1, DRD2, DRD3, DSCAM, DSG1, DSP, DSTYK, DTX3L, DUSP14, DUSP26, DUSP28, DUSP3, DUSP5, DVL1, DVL2, DYNC1H1, DYNC1LI2, DYNC2I2, DYRK1A, DZIP1, E2F1, E2F7, ECT2, EDEM1, EDN1, EDN2, EDN3, EDNRB, EEA1, EED, EFNA1, EFNA5, EFNB1, EFNB2, EGF, EGFR, EGR1, EIF2AK2, EIF2B3, EIF2S1, EIF4EBP2, EIF5A, ELANE, ELFN2, ELL3, ELOVL5, EMD, EME1, EMID1, EML2, EMX1, EN1, ENPP1, EP300, EPAS1, EPGN, EPHA1, EPHA2, EPHA3, EPHA4, EPHA7, EPHB1, EPHB2, EPHB4, EPN1, EPS8, ERAL1, ERBB3, ERBB4, ERBIN, ERCC1, ERCC2, EREG, ERI1, ERLEC1, ERP29, ESCO2, ESRP2, ESRRB, ESRRG, ESYT2, ETFBKMT, ETS1, ETV1, EVI5L, EVX1, EXOC8, EXOSC6, EXOSC7, EYA2, EZR, F2R, F2RL1, F2RL3, F3, FABP12, FABP5, FADD, FAH, FAM107A, FANCA, FAR2, FASLG, FASN, FAT2, FAXDC2, FBLN5, FBN2, FBP1, FBXL14, FBXO22, FBXO4, FBXO6, FBXO7, FBXW11, FBXW7, FCER1G, FCGR2B, FCHSD2, FDFT1, FER, FES, FEZ1, FFAR2, FFAR3, FGA, FGB, FGD2, FGF14, FGF2, FGF20, FGF5, FGFR2, FGG, FIGNL1, FITM2, FKBP1A, FKBP1B, FLCN, FLNA, FLNB, FLOT1, FLOT2, FLT3, FMR1, FNDC5, FNTA, FOS, FOSL1, FOXB1, FOXC1, FOXE3, FOXH1, FOXN3, FOXO1, FOXP3, FPR2, FRS2, FRS3, FRZB, FSTL4, FUCA1, FUT4, FXN, FXYD2, FXYD5, FYN, FZD2, FZD3, FZD5, FZR1, GAB1, GABARAPL1, GABRA4, GABRA6, GABRD, GADD45A, GADD45G, GALNT15, GALNT2, GAPDHS, GAS2L1, GAS6, GATA2, GATA3, GBA1, GBGT1, GBP1, GCDH, GCH1, GCK, GCLC, GCNT1, GDF15, GDF3, GDF7, GDI1, GDNF, GFI1, GFRAL, GH1, GHRHR, GHRL, GHSR, GIGYF2, GIP, GIPC1, GJA5, GJB1, GJB6, GJD4, GLA, GLCE, GLG1, GLI1, GLI3, GLIPR2, GLP2R, GLUL, GML, GNA11, GNA15, GNAI2, GNAS, GNAT2, GNB1, GNB4, GNL3L, GNPAT, GOLGA2, GOLGA4, GOLGA7B, GOLPH3, GOPC, GOT1, GOT2, GPAM, GPC3, GPD1L, GPER1, GPIHBP1, GPLD1, GPNMB, GPR35, GPR4, GPR65, GPS2, GPSM3, GPT, GPX3, GPX4, GRAMD4, GRB2, GREM2, GRIA3, GRIK5, GRIN2A, GRIN2B, GRIN3A, GRK2, GRM7, GRN, GRPEL2, GSK3A, GSK3B, GSTM2, GSTO1, GSTP1, GSTT2B, GTF2H1, GTPBP1, GUCA1C, GUCA2A, GZMB, H1-0, H1-1, H1-10, H1-3, H1-4, H1-5, H2BC12, H3C8, H4C12, H4C13, H4C16, HABP4, HACD2, HADHB, HAMP, HAND1, HAP1, HAX1, HBS1L, HCRTR2, HDAC2, HDAC7, HDC, HEATR3, HECW2, HEG1, HEMK2, HES1, HES3, HES5, HEXIM1, HEY1, HEYL, HFE, HFM1, HGS, HIF1A, HIP1, HIPK1, HIPK2, HK2, HLA-DPA1, HLA-E, HLA-G, HLX, HMG20A, HMGA1, HMGA2, HMGB4, HMMR, HMOX2, HMX2, HNMT, HNRNPA1, HNRNPLL, HNRNPR, HNRNPU, HOMER3, HOXA11, HOXA2, HOXB3, HOXB8, HOXD1, HOXD10, HPN, HPS6, HRAS, HRG, HRH1, HRH2, HRH3, HRNR, HS3ST1, HS3ST5, HSBP1, HSD17B13, HSD3B2, HSF2, HSP90AA1, HSP90B1, HSPA13, HSPA1A, HSPA5, HSPA8, HSPB1, HSPBP1, HSPH1, HTATIP2, HTATSF1, HTR2A, HTR3A, HTRA2, HUS1, HUS1B, ICAM1, ID2, ID4, IDH3G, IDI1, IFI6, IFIH1, IFNA1, IFNA14, IFNA2, IFNA4, IFNA8, IFNG, IFNLR1, IFT122, IFT172, IFT20, IFT38, IGF2BP2, IGF2BP3, IGF2R, IGFBP5, IGSF9B, IL10, IL13, IL15, IL18, IL18R1, IL1B, IL1R1, IL1RAPL1, IL1RN, IL2, IL20, IL21, IL24, IL2RB, IL36RN, IL4R, IL6, IL6R, IL6ST, ILDR2, ILK, ING3, INPP5D, INPP5F, INS, INSIG1, INSIG2, INSM1, INSR, INTS2, INTS4, INTS7, INTU, IPO5, IPPK, IQGAP2, IQGAP3, IREB2, IRF4, IRF8, IRGM, ISG20L2, ISL1, ISM1, ISY1, ITFG2, ITGA4, ITGA9, ITGAM, ITGB1, ITGB1BP1, ITGB2, ITGB3, ITPKB, JAG1, JAG2, JAGN1, JAK3, JARID2, JMJD6, JMJD8, JUN, JUNB, JUP, KALRN, KANK1, KASH5, KAT2A, KAT2B, KAT5, KAZN, KCNA5, KCNAB2, KCND2, KCNE2, KCNIP1, KCNJ2, KCNJ5, KCNN2, KCTD7, KDELR1, KDM1A, KDM4B, KDM5B, KDM6B, KIF13A, KIF1A, KIF20B, KIF4B, KL, KLF1, KLF4, KLF7, KLHL22, KLK8, KLRC4-KLRK1, KLRD1, KNG1, KPNB1, KRAS, KRR1, KRT19, KRT2, KRT26, KRT8, LACRT, LAMA1, LAMA5, LAMC1, LAMTOR1, LAMTOR3, LAMTOR5, LARGE1, LBP, LCN1, LCN6, LDLR, LDLRAP1, LEFTY1, LEP, LETM1, LGALS1, LGALS3, LGALS9, LGMN, LHX1, LHX6, LILRB1, LILRB4, LIMS1, LIN7B, LIX1L, LLPH, LMAN1, LMNA, LMO2, LMOD1, LMOD2, LNPK, LOC102724971, LOXL3, LPAR1, LPAR3, LPIN1, LRP1, LRPAP1, LRPPRC, LRRC17, LRRC24, LRRC38, LRRK1, LRRK2, LRTOMT, LTF, LYPLA1, LYZ, MACF1, MACROH2A1, MACROH2A2, MAK, MALRD1, MAML3, MAOA, MAP10, MAP2K1, MAP2K5, MAP3K5, MAPK13, MAPK14, MAPK3, MAPK8IP1, MAPK8IP2, MAPKBP1, MAPRE1, MAPT, MAST2, MAVS, MBD4, MBD6, MBNL3, MBOAT1, MBP, MC1R, MC4R, MCL1, MCRIP1, MCTS1, MDFI, MDK, MDM2, MECP2, MED13, MEF2C, MEGF8, MEIOB, MEIS1, MERTK, MESP1, METRNL, METTL1, METTL21C, MFN2, MFSD2A, MGMT, MICAL1, MICALL2, MIF, MIMS2, MIS12, MKKS, MKS1, MLH1, MMACHC, MMP12, MMP8, MMS22L, MNDA, MOB1B, MOS, MOXD1, MPC2, MR1, MRAP, MRE11, MRGPRX2, MRPL13, MRPL22, MRPL48, MRPS7, MSH5, MSTN, MSX1, MT-CYB, MT-ND4L, MT3, MT4, MTERF4, MTHFD1, MTHFD2, MTM1, MTMR4, MTNR1B, MTOR, MTR, MTRR, MTSS1, MUC1, MUL1, MVB12A, MYADM, MYBPC1, MYCN, MYF5, MYH9, MYL3, MYLK2, MYO5A, MYOCD, MYOD1, MYOG, NAB1, NACC2, NAF1, NAT10, NAXE, NBN, NCAPH, NCBP1, NCBP2, NCEH1, NCF4, NCK1, NCKAP1, NCR3, NCS1, NDEL1, NDRG4, NDST1, NDUFB2, NDUFC2, NDUFS7, NEBL, NECTIN2, NEDD9, NEK6, NELFE, NEUROD1, NEUROD4, NEXMIF, NF1, NF2, NFASC, NFATC1, NFATC2, NFATC4, NFE2L1, NFE2L2, NFKBIA, NFKBID, NGF, NHLRC1, NIBAN1, NIBAN2, NIPBL, NIPSNAP2, NKX2-1, NKX2-5, NKX3-2, NLGN1, NLGN2, NLRC3, NLRP10, NLRP3, NLRX1, NME1, NME6, NME7, NMT1, NOD1, NOD2, NOG, NONO, NOS1AP, NOS3, NOTCH1, NPHP1, NPHP4, NPHS2, NPM2, NPPA, NPR1, NPW, NQO1, NQO2, NR0B1, NR1H2, NR1H4, NR2E1, NR4A2, NR5A1, NR5A2, NRG1, NRG3, NRP1, NRXN2, NSD2, NSD3, NSF, NSFL1C, NSG1, NTF3, NTRK1, NTRK3, NUCKS1, NUDT10, NUMA1, NUP153, NUP160, NUP43, NUP54, NUP85, NUP93, NUP98, ODAD2, OGDH, OGFR, OLFM1, OLFM4, OPA1, OPRD1, OPRK1, OPRM1, OR10H4, OR11H4, OR1M1, OR5P3, OR5T1, OR7D4, OSBPL5, OSR2, OTULIN, OXCT1, OXSR1, OXTR, P2RX7, P2RY1, P2RY6, P4HA2, PABIR1, PACSIN1, PACSIN2, PAEP, PAF1, PAICS, PAK1, PAK4, PALM, PAM, PAN2, PANK2, PANX1, PAPOLA, PAQR7, PARN, PARP1, PARP9, PARPBP, PATL2, PAX2, PAX5, PAXIP1, PCDHB3, PCF11, PCK1, PDCD10, PDCD4, PDCD5, PDCL, PDE1B, PDE4B, PDE4D, PDE5A, PDE6B, PDE6C, PDE7A, PDGFB, PDGFD, PDGFRA, PDLIM5, PDP1, PDPN, PDPR, PDX1, PECAM1, PEG10, PENK, PEX12, PEX5, PEX6, PF4V1, PGM1, PGRMC1, PHB2, PHF19, PHF2, PHF23, PHIP, PHLDA2, PHOX2B, PI4KA, PIGR, PIK3CA, PIK3CD, PIK3IP1, PIK3R1, PIK3R2, PIK3R6, PIKFYVE, PIM1, PIN1, PINK1, PIP4K2A, PIP5K1A, PIP5K1C, PIPOX, PIWIL2, PIWIL4, PKD2, PKDCC, PKIG, PKN1, PKP2, PLA2G10, PLA2G15, PLA2G2F, PLA2G3, PLA2G4C, PLA2R1, PLAGL1, PLAT, PLAU, PLB1, PLBD1, PLCB1, PLCE1, PLCL2, PLEK, PLIN5, PLK3, PLOD1, PLOD2, PLSCR3, PLXNA3, PLXNB2, PM20D1, PML, PMM1, PNLDC1, PNPT1, POFUT3, POLG, POLR1C, POLR2B, POLR2D, POLR2J, POLR3C, POLR3D, POLR3G, POT1, POU2F1, POU4F1, PPARD, PPARG, PPARGC1A, PPIAL4F, PPIC, PPM1N, PPME1, PPP1CC, PPP1R14B, PPP1R15A, PPP1R1B, PPP1R3G, PPP2R5A, PPP3CB, PRAG1, PRDM1, PRDM12, PRDM5, PRDX2, PRDX3, PREX1, PRF1, PRKAA1, PRKACA, PRKACB, PRKCB, PRKCD, PRKCE, PRKCI, PRKCZ, PRKD2, PRKDC, PRMT5, PRMT6, PRNP, PROX1, PRPF19, PRPF40A, PRRC2C, PRSS16, PRTN3, PSEN1, PSEN2, PSENEN, PSMA2, PSMA5, PSMA6, PSMA7, PSMA8, PSMB1, PSMB11, PSMB4, PSMB6, PSMB8, PSMC1, PSME3, PSME4, PSMG2, PTCH1, PTEN, PTGER3, PTH, PTK2B, PTPN11, PTPN22, PTPRC, PTPRS, PWP2, PXYLP1, PYDC2, PYGL, RAB10, RAB11A, RAB21, RAB23, RAB27A, RAB27B, RAB31, RAB34, RAB39B, RAB3A, RAB6C, RAB8A, RAB9B, RABGAP1, RAC1, RACK1, RAD1, RAD51AP1, RAD51C, RAG1, RAG2, RALBP1, RAMP2, RAMP3, RANBP2, RANBP6, RANGRF, RAP1A, RAP1B, RAPGEF3, RARA, RASA1, RB1, RBBP5, RBCK1, RBFOX3, RBM10, RBM15B, RBM42, RBPJ, RCAN2, RCC2, RDX, RECQL4, REEP2, REG3G, REL, RELN, RFC2, RFLNB, RFX3, RGS10, RGS14, RGS2, RGS4, RGS9, RHOA, RHOC, RHOXF1, RIGI, RILPL2, RIMS1, RIPK3, RIPPLY3, RNF139, RNF144B, RNF168, RNF180, RNF19B, RNF207, RNF26, RNF41, ROBO1, ROCK2, ROM1, ROPN1B, ROR2, RPA4, RPGR, RPL10L, RPL11, RPL21, RPL3, RPL36, RPL7A, RPS14, RPS27A, RPS27L, RPS7, RRAGC, RRP1B, RRP8, RSRC1, RUBCN, S100A13, S100A7, S100A8, S100A9, S1PR1, SAMHD1, SARM1, SAXO1, SCARB2, SCG3, SCN1B, SCN2B, SCN4A, SCN4B, SCN5A, SCN7A, SCRIB, SCX, SDC4, SDHAF3, SDK2, SEC13, SEC16B, SEC23A, SEC24B, SELENOS, SEMA3A, SEMA3D, SEMA3F, SEMA4A, SEMA4B, SEMA5A, SEMA5B, SEMA6D, SEMA7A, SEPHS1, SEPHS2, SERINC3, SERPINA12, SERPINB7, SERPINF1, SETD1B, SETD2, SETDB2, SF3A1, SF3A3, SFN, SFRP1, SFRP5, SFTPD, SFXN2, SH2B2, SH2D1A, SH3BP1, SH3GL2, SHANK1, SHANK2, SHH, SHLD3, SHMT1, SIGLEC11, SIN3A, SIPA1L1, SIRPA, SIRT1, SIRT2, SIRT7, SIX1, SIX2, SKA2, SLAIN2, SLC11A2, SLC12A5, SLC12A7, SLC13A1, SLC17A5, SLC17A6, SLC17A8, SLC1A7, SLC22A13, SLC22A3, SLC23A1, SLC24A2, SLC25A12, SLC25A17, SLC25A24, SLC25A5, SLC26A8, SLC27A5, SLC29A1, SLC29A2, SLC30A9, SLC34A2, SLC35D1, SLC35D2, SLC35F6, SLC36A4, SLC38A3, SLC40A1, SLC44A4, SLC47A2, SLC5A11, SLC6A1, SLC6A2, SLC6A5, SLC9A4, SLC9C2, SLFN14, SLIT2, SLITRK1, SMAD3, SMAD4, SMAD7, SMAD9, SMARCAD1, SMC1A, SMCR8, SMG5, SMN2, SMOC2, SNAI1, SNAI2, SNAPIN, SNCA, SNF8, SNRPA1, SNW1, SNX4, SNX6, SOCS2, SOD2, SORBS1, SORD, SORL1, SORT1, SOSTDC1, SOX9, SPA17, SPACA6, SPAG5, SPAG9, SPAST, SPG11, SPIDR, SPINT2, SPON2, SPRED2, SPRTN, SPRY1, SPRY2, SPTLC1, SRC, SRD5A1, SRPX2, SRSF6, SSH1, ST6GALNAC6, ST8SIA4, STAG1, STAR, STARD4, STAT5B, STC2, STEAP1, STING1, STK3, STK39, STK40, STMN1, STMN2, STN1, STOML2, STON1, STRA8, STUB1, STX17, STX19, STX1B, STX2, STX3, STXBP2, STYX, SUFU, SULT1A3, SULT1A4, SUN2, SUPT6H, SUV39H2, SWAP70, SWI5, SYCE2, SYK, SYNPO, SYNPO2L, SYP, SYT11, SYT3, SYTL4, TAB1, TAB2, TAB3, TAC4, TAF1L, TARDBP, TAS2R13, TAS2R4, TASOR, TBC1D10C, TBC1D20, TBC1D3I, TBCD, TBR1, TBX2, TBX20, TBX21, TBX6, TCAF2, TCF21, TCIRG1, TDRD5, TDRKH, TENT4A, TERT, TESK1, TEX11, TEX261, TFAP2A, TFDP1, TFDP2, TFE3, TFEC, TFF2, TFRC, TGFB1, TGFB3, TGFBR1, TGFBR3, TH, THBS1, THOC1, THRA, THRSP, TIMELESS, TIMM10B, TIMM21, TIMP1, TIMP4, TIRAP, TK1, TLR4, TLR6, TLR8, TLR9, TM7SF3, TMEM107, TMEM109, TMEM131L, TMEM14C, TMEM176B, TMEM41B, TMOD3, TMPRSS6, TMSB15A, TMSB15B, TMTC3, TNC, TNF, TNFAIP3, TNFRSF13C, TNFRSF14, TNFRSF1A, TNFRSF4, TNIP1, TNK1, TNKS, TNP2, TNRC6A, TOPAZ1, TOR1A, TP53, TP53BP1, TP63, TP73, TPH2, TPI1, TPM1, TPP1, TPPP, TPR, TRABD2A, TRADD, TRAF3IP2, TRAF6, TRAPPC5, TRDN, TREX1, TRH, TRIB1, TRIM21, TRIM27, TRIM28, TRIM38, TRIM40, TRIM59, TRIM72, TRIM9, TRIP13, TRMO, TRMT44, TRPC3, TRPC5, TRPV4, TSC2, TSG101, TSLP, TSPAN13, TSPO, TTC39B, TTC7A, TTC8, TTYH1, TUBB, TUBG2, TUBGCP4, TULP2, TWIST1, TXN, TXNIP, TYRP1, UBA52, UBD, UBE2A, UBE2B, UBE2J1, UBE4B, UBR2, UBXN2A, UCN, UFD1, UGT1A1, UGT3A2, UIMC1, ULK4, UMOD, UNC13B, UNC13D, USF2, USP16, USP30, USP47, USP51, UTP23, VANGL2, VASH2, VAV3, VAX1, VDAC1, VDAC3, VDR, VEGFA, VILL, VIP, VIPR2, VPS11, VPS13A, VPS35, VPS37B, VPS37C, VPS41, VPS4A, VSIG4, VSIR, VSNL1, VSTM2L, VTN, VWC2L, WASL, WDR1, WDR18, WDR35, WDR45, WDTC1, WFDC12, WFDC2, WFS1, WHAMM, WIPF2, WNK1, WNT2, WNT3A, WNT4, WNT7A, WRN, WT1, WWP2, XBP1, XCL1, XIAP, XKR7, XPC, XPO7, XRN2, YAP1, YBX1, YEATS2, YWHAB, YWHAH, ZBTB1, ZBTB20, ZBTB7A, ZC3H12A, ZFP36L1, ZFPM1, ZFYVE27, ZMPSTE24, ZMYND10, ZMYND11, ZNF205, ZNF335, ZNF385A, ZNF451, ZP3, ZSWIM7
Column: bt-30-1-98-supple2.xlsx-GO_BP-TAF11

Genes (1996): AADAC, AADAT, AANAT, ABCA1, ABCA7, ABCA8, ABI2, ABL1, ACADVL, ACAN, ACAT1, ACAT2, ACE, ACE2, ACER1, ACMSD, ACOT11, ACOT12, ACOT2, ACP5, ACSBG1, ACSL1, ACSL3, ACSL4, ACSM1, ACTC1, ACVR1, ACVRL1, ADAM10, ADAM12, ADAM17, ADAM20, ADAMTS13, ADAMTS16, ADAMTS20, ADAMTS8, ADAR, ADCY1, ADCY5, ADCY7, ADCY8, ADCYAP1, ADCYAP1R1, ADD1, ADD2, ADD3, ADGRA2, ADGRF5, ADGRG4, ADGRV1, ADIPOQ, ADM, ADORA1, ADORA3, ADRA1A, ADRA2B, ADRB2, ADSS1, ADSS2, AFP, AGER, AGK, AGT, AGTPBP1, AGTR2, AHCTF1, AHCY, AHI1, AHR, AIF1, AIF1L, AIM2, AKAP13, AKAP6, AKR1B1, AKR1B10, AKR1C3, AKR1C4, AKR1D1, AKR7A2, AKT1, AKT2, ALDH1L1, ALK, ALOX12, ALOX12B, ALOX15B, ALOX5AP, AMD1, AMDHD1, AMOT, ANAPC10, ANG, ANGPT1, ANGPTL3, ANK3, ANKRD6, ANKZF1, ANO6, ANXA1, ANXA2, ANXA6, AP1G1, AP2A2, AP3B1, AP3D1, APBA1, APC, APCS, APLN, APOA1, APOA2, APOA4, APOA5, APOBEC3B, APOBEC3C, APOBEC3G, APOBEC3H, APOC2, APOC3, APOE, APP, APPL1, APPL2, AQP1, AR, ARAP1, AREG, ARF4, ARF6, ARG1, ARG2, ARHGAP33, ARHGDIA, ARHGEF12, ARHGEF2, ARID3A, ARID5B, ARIH1, ARIH2, ARL1, ARL2BP, ARL3, ARMCX5-GPRASP2, ARPC1A, ARRDC3, ASB4, ASCL1, ASPM, ATAD2B, ATF2, ATG5, ATM, ATP11C, ATP1A1, ATP1A2, ATP2A1, ATP2B4, ATP2C1, ATP6V0A4, ATP6V1C2, ATP6V1G3, ATP6V1H, ATP7A, ATP8A2, ATR, ATRAID, ATRX, ATXN3, AURKC, AUTS2, AVP, AXIN2, AZU1, B3GAT2, B3GAT3, B4GAT1, BABAM1, BAG3, BAG6, BAIAP2, BAK1, BAP1, BASP1, BATF, BAX, BBS5, BCAP31, BCAR1, BCDIN3D, BCL10, BCL11B, BCL2, BCL2L1, BCL6, BCL9L, BCLAF1, BCR, BDH2, BDNF, BECN1, BET1L, BHLHA15, BICD1, BID, BIK, BIN1, BLM, BLOC1S4, BLOC1S5, BMAL1, BMP3, BMP4, BMP6, BMPER, BMPR1A, BMPR1B, BRCA2, BRMS1, BRSK2, BST2, BTBD18, BTK, BTN3A3, BUD31, C1QA, C1QBP, C1QTNF2, C3, C5AR1, CA12, CABIN1, CABP4, CACNA1G, CACNA2D1, CACNB3, CACNG4, CACNG5, CACNG7, CACUL1, CAD, CADM1, CALCA, CALCOCO2, CALM1, CALM2, CAMSAP1, CAMSAP3, CAPN10, CAPZA2, CARD10, CASK, CASP12, CASP14, CASP5, CASP9, CASQ1, CATSPER1, CAV1, CBFA2T2, CBLIF, CCL17, CCL19, CCL2, CCL21, CCL25, CCL26, CCL3, CCL4, CCL5, CCN1, CCN2, CCN3, CCNI, CCP110, CCR5, CCR7, CCT2, CCT7, CCT8, CD109, CD200, CD226, CD247, CD2BP2, CD300A, CD34, CD38, CD40, CD53, CD55, CD74, CD99L2, CDC20, CDC20B, CDC34, CDC37, CDC42EP3, CDC42EP5, CDC6, CDC73, CDH22, CDIP1, CDK1, CDK2, CDK5, CDK6, CDK9, CDKN1B, CDKN1C, CDKN2D, CDO1, CDX2, CEACAM1, CEBPB, CELF3, CENPF, CENPM, CENPO, CENPU, CEP112, CEP20, CEP295, CEP43, CEP68, CEP97, CETN2, CETN3, CFAP73, CFL1, CFL2, CFLAR, CGA, CGB3, CHCHD4, CHD7, CHKB, CHMP2A, CHMP4A, CHMP4B, CHMP6, CHN1, CHODL, CHRM2, CHRM3, CHRM5, CHRNA5, CHRNA6, CHRNA7, CHRNB2, CHRNB3, CHRNB4, CHRNE, CHST7, CHSY1, CHUK, CIB1, CIDEB, CITED1, CITED2, CKM, CKMT1B, CLASP1, CLC, CLCN4, CLCNKA, CLDN18, CLEC12B, CLEC16A, CLEC2A, CLP1, CLSTN1, CLTC, CLU, CMKLR1, CNIH2, CNNM4, CNOT1, CNOT10, CNP, CNR1, CNTN2, CNTN4, COA8, COBL, COCH, COL3A1, COL4A2, COL4A3, COL5A2, COL8A1, COL9A3, COLGALT1, COMP, COPS8, COQ8B, CORO1A, CPD, CPSF1, CPSF3, CPT1A, CREB1, CREB3, CREBRF, CRH, CRHBP, CRHR2, CRK, CRKL, CRP, CRY1, CRYBB2, CRYGB, CS, CSF1, CSH2, CSK, CSN1S1, CSN2, CSNK1E, CSNK2A1, CSRNP1, CTC1, CTCF, CTDP1, CTH, CTNNA3, CTNNB1, CTNS, CTR9, CTSB, CTSC, CTSD, CTSG, CTSL, CUL4A, CUL4B, CUL7, CUX2, CX3CL1, CX3CR1, CXADR, CXCL10, CXCL13, CXCL17, CXCL3, CXCL9, CXCR4, CYBB, CYFIP1, CYGB, CYLD, CYP11B1, CYP24A1, CYP2A7, CYP2E1, CYP2J2, CYP2R1, CYP7A1, CYTL1, DAAM2, DAB1, DAB2IP, DACT2, DAG1, DAGLA, DAGLB, DAZ1, DAZ2, DAZL, DBI, DBN1, DCAF1, DCPS, DCSTAMP, DCTN2, DDO, DDRGK1, DDX11, DDX39B, DDX5, DEFA6, DEFB103A, DENND1C, DENND5A, DEPTOR, DGKG, DGKQ, DHX36, DHX58, DIS3, DIS3L2, DIXDC1, DKC1, DKK1, DKK3, DLC1, DLD, DLG1, DLG2, DLG3, DLL4, DLST, DLX2, DMAP1, DMD, DMRT1, DMRTA2, DMRTC2, DMTN, DNAAF1, DNAAF2, DNAAF4, DNAJA3, DNAJC15, DNAJC7, DNM1, DNM2, DNM3, DNMT3B, DNMT3L, DOCK10, DOCK5, DOCK7, DONSON, DPAGT1, DPEP1, DPYSL2, DRAM2, DRC1, DRD1, DRD2, DRD4, DRD5, DRG1, DRGX, DSTN, DTX1, DUOXA1, DUS4L, DUSP18, DUSP22, DUSP29, DUSP6, DUSP9, DVL1, DVL2, DVL3, DYNAP, DYSF, ECE1, ECM2, ECT2, EDN1, EDN3, EDNRA, EDNRB, EEF2K, EFHC1, EFNA1, EFNA5, EFNB2, EGFR, EHD2, EHD3, EIF2AK1, EIF2AK4, EIF2B2, EIF4E, EIF4EBP1, EIF4G1, ELAC2, ELANE, ELOVL2, EMD, EMILIN1, EMP2, EN1, EN2, ENG, ENO1, ENPP1, ENPP7, ENSA, EP300, EPB42, EPHA2, EPHA4, EPHB1, EPHB2, EPHB3, EPHB6, EPHX2, EPO, EPS15, EPYC, ERBB2, ERBB4, ERCC1, ERCC2, ERCC3, ERH, ERN1, ERN2, ERP29, ESCO2, ESM1, ESPN, ESR1, ESRRA, ETFA, EVL, EXO5, EXOSC2, EXOSC8, EYA1, EYA3, EYA4, EZH2, F2, F3, FA2H, FAM107A, FAM161A, FAM3C, FANCD2, FANCF, FASN, FBH1, FBXL16, FBXL2, FBXO4, FBXW11, FBXW8, FCER1G, FCGR2B, FCN1, FDPS, FES, FFAR2, FFAR4, FGB, FGF1, FGF10, FGF13, FGF4, FGF6, FGF8, FGFBP1, FGFR3, FGG, FGL2, FHIT, FHL2, FHOD3, FKBP4, FLCN, FLG2, FLNA, FLRT2, FLT1, FLT3, FLT4, FMN1, FMN2, FMR1, FN1, FNIP1, FOXA2, FOXB1, FOXF1, FOXG1, FOXJ1, FOXL2, FOXM1, FOXO3, FPR1, FRS2, FRZB, FSCN1, FST, FUCA2, FUS, FUT5, FXYD4, FYN, FZD4, FZD5, G6PD, GABARAP, GABBR1, GABRA5, GABRB1, GABRE, GADD45A, GAL, GALNT3, GAPT, GAS6, GATA1, GATA3, GBA1, GBA2, GBP2, GBX1, GBX2, GCC2, GCGR, GCH1, GCLC, GCLM, GCNT4, GDE1, GDF2, GDF5, GDF7, GDI1, GDNF, GGNBP2, GGT1, GH1, GH2, GHRHR, GHRL, GHSR, GIP, GJA5, GJB2, GLB1L3, GLE1, GLI3, GLIPR2, GLO1, GNA11, GNA13, GNAI2, GNAQ, GNAT1, GNB1, GNL3, GOLGA4, GOLGA7, GORASP1, GOT2, GPAM, GPAT3, GPATCH3, GPC5, GPD1, GPER1, GPLD1, GPM6B, GPNMB, GPR171, GPR18, GPS2, GPX4, GPX5, GRB2, GREM1, GRIA4, GRID2, GRIK5, GRIN1, GRIN2A, GRIN2B, GRK3, GSC, GSDMD, GSK3A, GSK3B, GSTP1, GSTZ1, GTF2B, GTF2H5, GUCA1C, GUCA2B, H1-0, H1-2, H1-4, H1-5, H1-6, H2BC11, H3C12, H4C11, H4C14, H4C15, HACD2, HADH, HAND2, HARS1, HAX1, HBEGF, HCAR2, HCK, HDAC3, HDAC9, HDGFL3, HERPUD1, HES1, HES3, HES5, HEXB, HEXIM1, HEY2, HFE, HGF, HIF1A, HIP1R, HIPK4, HJV, HLA-DPB1, HLA-E, HLX, HMGB1, HMGB2, HMGB4, HMGCR, HMOX1, HNF1B, HNRNPA0, HNRNPA1, HNRNPA2B1, HNRNPK, HNRNPR, HOMER1, HOMER2, HOOK3, HOXA11, HOXA3, HOXB4, HOXC13, HOXD9, HPCA, HPSE, HPX, HRAS, HRH1, HRH2, HSD11B1, HSD3B7, HSF1, HSF4, HSFY2, HSP90AA1, HSP90AB1, HSPA1B, HSPA1L, HSPA5, HSPA9, HSPB1, HSPB8, HSPBP1, HSPG2, HTR1A, HTR1B, HTR2A, HTT, HYDIN, ICOSLG, ID2, IDH1, IER5, IFIH1, IFIT5, IFITM5, IFNA10, IFNA16, IFNA2, IFNA5, IFNB1, IFNG, IFNL1, IFT140, IFT172, IFT20, IFT22, IFT52, IFT57, IFT80, IGF1, IGF2BP2, IGF2R, IL10, IL12A, IL13, IL17F, IL18RAP, IL1A, IL1B, IL1R1, IL2, IL21, IL23A, IL25, IL2RG, IL3, IL31RA, IL33, IL34, IL6, IL6R, IL6ST, IL7, ILF3, INAVA, INHBA, INPP5D, INPPL1, INS, INSIG1, INSR, IP6K2, IQGAP1, IRAK1, IREB2, IRGM, ISG15, ISL2, ITCH, ITGA1, ITGA2, ITGA4, ITGAD, ITGB2, ITGB3, ITGB3BP, ITK, ITM2B, ITPKB, ITPKC, ITPR1, ITPR2, IVL, IVNS1ABP, JAG1, JAGN1, JAK2, JARID2, JMJD6, JMY, JSRP1, JUN, JUP, KANK1, KANSL2, KARS1, KASH5, KAT2A, KAT5, KAT6B, KAT7, KATNB1, KCNA5, KCNB1, KCNC1, KCND3, KCNE1, KCNE2, KCNJ3, KCNJ6, KCNMB3, KCNN4, KCNQ1, KCTD6, KDELR1, KDM2B, KDM4A, KDM4C, KDM4E, KDM5B, KHDRBS1, KIDINS220, KIF1B, KIT, KLHL12, KLHL15, KLHL40, KLRK1, KMO, KMT2A, KNDC1, KNL1, KRT1, KRT10, KRT19, KRT36, L3MBTL3, LACRT, LAMA3, LAMA5, LAMC3, LAMP1, LAMTOR4, LAMTOR5, LAPTM4B, LATS1, LCMT1, LCN2, LDHA, LDLR, LEF1, LEFTY2, LEP, LEPR, LGALS3, LGALS9, LGR4, LHX1, LIF, LIG1, LILRA2, LILRA5, LILRB1, LILRB2, LIN28A, LIPG, LIPJ, LMOD3, LOC102724197, LOXL3, LPAR1, LPCAT1, LPO, LRFN4, LRFN5, LRP1, LRP2, LRP6, LRRC17, LRRC52, LRRC55, LRRC7, LRRK2, LRSAM1, LSM6, LTB4R, LTBP3, LTF, LY9, LY96, LYN, LZTS1, MAB21L2, MACROH2A1, MAD2L2, MAEA, MAF, MAFG, MAG, MAGEA2, MAGEF1, MAGOH, MALT1, MAN1B1, MAOB, MAP1LC3C, MAP2, MAP2K3, MAP2K7, MAP3K4, MAP3K5, MAP3K6, MAP3K8, MAP4K4, MAP6D1, MAPDA, MAPK1, MAPK10, MAPK14, MAPK15, MAPK3, MAPK8, MAPRE1, MAT2A, MATN1, MBD3L5, MBL2, MBP, MCHR1, MCM9, MCPH1, MCTP1, MDM2, MECP2, MED1, MED12, MEF2C, MEGF8, MEIS1, MELTF, MESP1, METTL16, METTL6, MFHAS1, MFN1, MFNG, MGLL, MGRN1, MIA3, MICB, MIEF2, MIF, MITF, MKS1, MLIP, MLLT11, MLLT6, MLPH, MMP14, MMP21, MMP27, MNX1, MPP7, MPV17L, MRPL18, MRPL20, MRPL28, MRPL46, MRPL55, MRPS2, MRPS23, MRPS30, MSGN1, MSH4, MSH6, MSR1, MSTN, MSTO1, MSX2, MT-ATP6, MT-ND5, MT1HL1, MT3, MTF1, MTHFD1L, MTMR2, MTOR, MTRR, MUC21, MUCL1, MVD, MYBBP1A, MYBPC2, MYD88, MYF6, MYL4, MYL9, MYO19, MYO1C, MYOG, MYRIP, MYSM1, NAB2, NACC2, NADK2, NAF1, NCAPG2, NCBP1, NCDN, NCK1, NCKAP1, NCOA2, NCOA4, NCOA6, NCOR1, NDFIP1, NDRG1, NDUFA2, NDUFB3, NDUFS1, NEDD4L, NELFE, NELL1, NET1, NEUROG1, NF2, NFAM1, NFATC2, NFATC3, NFE2L2, NFKB1, NFKBID, NGF, NGFR, NHERF4, NIM1K, NINJ1, NIPBL, NKX2-3, NKX2-5, NLGN1, NLGN3, NLRC3, NLRP2, NLRP2B, NLRP3, NLRX1, NME2, NME5, NME6, NMNAT1, NMT1, NMUR1, NOC2L, NOCT, NOD2, NODAL, NOP2, NOP56, NOS1, NOS1AP, NOSIP, NOTCH1, NOX1, NPAS4, NPC1, NPC2, NPHP3, NPHS2, NPM1, NPNT, NPPA, NPPC, NPRL2, NPY2R, NQO1, NR1H2, NR1H4, NR4A2, NR4A3, NRP1, NRXN1, NSFL1C, NT5C, NT5C3A, NTF3, NTF4, NTRK1, NTRK2, NTSR1, NUAK2, NUMA1, NUP188, NUP58, NUS1, OBSL1, OGA, OGDH, OLA1, OLFM1, OLFM4, OMD, OPRK1, OPRL1, OR1I1, OR7G1, OR8I2, OSBPL1A, OSBPL6, OSM, OSR1, OSTN, OTUD7A, OVOL1, OXT, OXTR, P2RX2, P2RX7, P2RY6, PABIR1, PACSIN2, PAFAH1B1, PAK1, PAK4, PANX2, PAQR7, PARD6A, PARN, PARP1, PARP10, PARP16, PAX6, PAX8, PAXBP1, PBK, PBX1, PCDHB2, PCGF6, PCK1, PCNA, PCYT1B, PDE1A, PDE1B, PDE2A, PDE3B, PDE4D, PDE8A, PDGFB, PDGFC, PDGFRB, PDPK1, PDPN, PDZD8, PEBP1, PELI3, PEX13, PEX16, PEX5L, PEX7, PFKFB2, PFN1, PGAP2, PGC, PGLYRP2, PHB2, PHEX, PHF13, PHF19, PHKA1, PHLDB2, PHOX2A, PI4KB, PIBF1, PICALM, PIGB, PIGN, PIGR, PIH1D1, PIK3CG, PIK3R1, PIK3R2, PIK3R6, PIM2, PIP, PIP4K2A, PIWIL4, PKD1L1, PKD2, PKD2L1, PKDCC, PKHD1, PKIB, PKP2, PLA2G12A, PLA2G15, PLA2G1B, PLA2G2D, PLAA, PLAU, PLB1, PLCB1, PLCH1, PLCL2, PLEK, PLK1, PLK4, PLOD2, PLPPR4, PLS1, PLSCR4, PLXNA4, PLXND1, PMAIP1, PML, PMM2, PMS2, PNKD, PNPLA3, PNPT1, PODXL, POLD4, POLE4, POLQ, POLR2A, POLR2C, POLR2E, POLR2K, POLR3C, POR, POSTN, POTEE, POU2F2, POU4F3, PPARG, PPIA, PPIAL4E, PPIAL4F, PPID, PPIE, PPP1R13B, PPP1R15A, PPP1R17, PPP1R27, PPP1R3B, PPP2R5A, PPP2R5D, PPP3CB, PPP4R3B, PPT1, PRDM4, PRDX3, PRDX6, PRELID1, PRKAA2, PRKACB, PRKAG2, PRKAR1A, PRKCH, PRKCI, PRKCZ, PRKD2, PRKD3, PRKDC, PRKN, PRMT5, PRNP, PROX1, PROX2, PRPF40A, PRPS1, PRSS16, PRSS21, PSEN1, PSMA1, PSMA3, PSMA6, PSMA7, PSMA8, PSMB1, PSMB11, PSMB2, PSMB7, PSMB9, PSMC2, PSMD14, PSME4, PSRC1, PSTK, PTAFR, PTBP1, PTBP2, PTCH1, PTEN, PTGDS, PTGS2, PTH1R, PTK2B, PTK7, PTN, PTP4A3, PTPN1, PTPN18, PTPN22, PUDP, PWP1, PXN, PYCARD, PYGM, PYHIN1, RAB10, RAB11A, RAB14, RAB21, RAB29, RAB3A, RAB3GAP1, RAB5A, RAB8A, RAB8B, RABL2B, RAC1, RAC2, RAC3, RACGAP1, RACK1, RAD1, RAD21, RAD51B, RAD54B, RAET1G, RAF1, RAI2, RALGAPA1, RAMP1, RAN, RANBP3L, RANGRF, RAP1B, RAPGEF3, RAPGEF4, RARA, RARB, RASA2, RASEF, RASL10A, RB1, RBM14, RBM22, RBM38, RBP4, RC3H1, RCAN2, RCC2, RDH11, RDH12, RDH8, RDX, REG3G, RELA, RELB, RELN, REM2, REN, RER1, RFC3, RFX6, RGCC, RGMA, RGN, RGS2, RGS4, RHEB, RHEX, RHOA, RHOB, RICTOR, RIDA, RIMS1, RIPK1, RIPOR2, RLF, RNASE10, RNASE7, RNASEH2A, RNF138, RNF144B, RNF168, RNF4, RNPS1, ROBO2, ROCK2, ROPN1B, ROR2, RORA, RORB, RPGRIP1L, RPL13A, RPL22, RPL3, RPL4, RPL8, RPS15, RPS3, RPSA, RRAGA, RRAGB, RREB1, RSPO2, RTEL1, RTN4, RXFP3, RXRA, S100A12, S100A16, S100A9, S1PR2, SAFB, SALL1, SALL3, SALL4, SAMTOR, SAR1B, SASH1, SASH3, SAXO6, SCAMP5, SCD, SCFD2, SCN2B, SCN3B, SCN5A, SCNN1A, SCO1, SCYL2, SDC4, SDCCAG8, SDHAF4, SDK1, SDR16C5, SDS, SEC24A, SEC61B, SEMA3A, SEMA3C, SEMA3E, SEMA3G, SEMA4C, SEMA4D, SEMA7A, SENP1, SEPHS1, SERGEF, SERPINE1, SERPINF2, SERTAD1, SESN3, SETD5, SETDB1, SETX, SFN, SFRP1, SFRP2, SGCB, SGPL1, SGTA, SH2B1, SH3BP4, SH3GL2, SH3KBP1, SH3RF1, SHANK1, SHANK3, SHH, SHISA5, SHISA8, SHLD1, SHLD2, SHMT1, SIGIRR, SIGLEC15, SIK1, SIRPA, SIRPB1, SIRT1, SIRT4, SIX1, SIX2, SKIC8, SLAMF8, SLC11A1, SLC11A2, SLC15A4, SLC16A10, SLC18A2, SLC19A3, SLC22A17, SLC25A12, SLC25A17, SLC25A20, SLC25A32, SLC25A39, SLC27A2, SLC27A5, SLC2A4, SLC35D1, SLC35E4, SLC37A2, SLC38A5, SLC3A2, SLC46A1, SLC50A1, SLC51A, SLC66A1, SLC6A1, SLC6A14, SLC6A3, SLC7A11, SLC7A8, SLC8A3, SLC9A6, SLC9A8, SLC9A9, SLC9B1, SLCO2A1, SLCO3A1, SLF2, SLITRK6, SMAD1, SMAD6, SMC3, SMCR8, SMG1, SMG6, SMO, SMPD3, SMUG1, SNAI1, SNAI2, SNAP25, SNAPC1, SNAPIN, SNCA, SNF8, SNRPB, SNW1, SNX6, SOAT1, SOCS1, SOCS2, SOCS3, SOCS4, SOCS5, SOD1, SOD2, SORBS3, SORT1, SOX17, SOX9, SP100, SPA17, SPAG5, SPART, SPEF1, SPEM3, SPI1, SPINK5, SPINT2, SPIRE2, SPN, SPOCK2, SPPL2B, SPRY1, SPRY2, SPRY3, SPTA1, SPTBN5, SPTLC1, SPTY2D1, SRC, SRD5A1, SREBF1, SREBF2, SRF, SRFBP1, SRGAP2, SRI, SRPX, SSH1, ST6GALNAC2, ST6GALNAC4, STAC2, STAC3, STAP1, STAR, STARD3NL, STAT1, STAT3, STAT6, STC1, STIM2, STIMATE, STK25, STK35, STK36, STK39, STK4, STMN1, STOML2, STRC, STUB1, STX12, STX1B, STX2, STXBP1, STYXL1, SUFU, SULF1, SULT1A3, SWAP70, SWSAP1, SYBU, SYK, SYT1, SYT11, SYT2, SYT4, SYT6, TAB1, TAB2, TACC2, TACR2, TAF1, TAF3, TAMALIN, TAOK3, TAPT1, TARBP2, TARS1, TAS2R16, TAS2R4, TBC1D20, TBR1, TBX1, TBX2, TBX21, TBX3, TCAF2, TCAP, TCFL5, TCL1A, TCP1, TEKT5, TENM1, TENM2, TERF2IP, TERT, TF, TFAP2B, TFAP4, TFDP2, TFIP11, TFRC, TGFB1, TGFB2, TGFB3, TGFBR1, TGFBR2, TH, TICAM1, TIGAR, TIMM13, TIMM22, TIRAP, TJP2, TK2, TLE3, TLR2, TLR4, TLR6, TLR7, TLR9, TMC1, TMC8, TMED2, TMED4, TMEM100, TMEM198, TMEM64, TMOD2, TNF, TNFAIP3, TNFRSF13C, TNFSF13, TNFSF13B, TNFSF4, TNIK, TNKS, TNRC6A, TOMM34, TOMM7, TOPBP1, TOR1AIP2, TP53, TP73, TPH1, TPH2, TPR, TRAF6, TRAK2, TRAPPC12, TRAPPC3, TRAT1, TRDN, TREX1, TRH, TRIAP1, TRIM13, TRIM16, TRIM24, TRIM27, TRIM3, TRIM31, TRIOBP, TRIP11, TRIP4, TRMT10A, TRMT10B, TRMT6, TRPC6, TRPS1, TRPV1, TSPO, TTL, TUBB8, TUBD1, TULP3, TUSC2, TWF2, TWSG1, TXN, TXNDC5, TYMS, TYSND1, U2AF2, UBA52, UBB, UBD, UBE2B, UBE2E3, UBE2J1, UBE4B, UBL4B, UCMA, UCN, UCP1, UCP2, UFL1, UGCG, UGP2, UMODL1, UNC13A, UNC13C, UNC13D, UNC5C, UNC5CL, UNCX, UNG, UPP1, UQCRHL, UQCRQ, UROC1, USP19, USP47, UTP4, VAMP3, VAMP7, VAMP8, VAT1, VAX1, VCAM1, VDAC1, VDR, VEGFA, VEGFC, VEGFD, VIL1, VIPAS39, VKORC1, VPS11, VPS13D, VPS35, VPS37D, VPS4B, VTA1, VWA2, WAS, WASF3, WBP2NL, WDR1, WDR82, WFS1, WIPF2, WIPF3, WIZ, WNK4, WNT1, WNT2, WNT3A, WNT4, WNT5A, WNT6, WNT7B, WRN, WWC1, WWP2, WWTR1, XBP1, XCL1, XDH, XIRP2, XPA, XPO1, YAP1, YME1L1, YTHDC2, YTHDF3, YWHAE, YWHAZ, YY1, ZAP70, ZBTB1, ZBTB7A, ZBTB7B, ZC3H12A, ZC3H3, ZC3HAV1, ZFP36, ZFPM1, ZFYVE27, ZMPSTE24, ZNF365, ZNF385A, ZNF462, ZNF568, ZRANB3
Column: bt-30-1-98-supple2.xlsx-GO_BP-TFAP4

Paper: PMC8724844 (part 22 of 138)
